Paper: PMC6882827
Gene lists read by software from the paper's tables and supplementary files (Rummagene). Names were converted to human gene symbols, whatever the organism studied; row order is not kept.

Column: 41598_2019_54116_MOESM1_ESM.docx-0-Gene_Symbol
Caption: samples, respectively. All the somatic mutations in HR-associated genes are listed in Supplementary Table **S2**  Supplementary information
Genes (13): ATM, BARD1, BRCA1, BRCA2, BRIP1, CHEK1, CHEK2, EMSY, FANCL, NBN, PALB2, RAD50, RAD51B

Column: 41598_2019_54116_MOESM1_ESM.docx-1-Gene_Symbol
Caption: samples, respectively. All the somatic mutations in HR-associated genes are listed in Supplementary Table **S2**  Supplementary information
Genes (12): ARID1A, KRAS, MLH1, MSH2, MSH6, PIK3CA, PMS2, PTEN, RAD51C, RAD51D, RAD54L, TP53

Column: 41598_2019_54116_MOESM1_ESM.docx-4-Gene
Caption: samples, respectively. All the somatic mutations in HR-associated genes are listed in Supplementary Table **S2**  Supplementary information
Genes (7): ATM, BARD1, BRIP1, CHEK1, CHEK2, EMSY, FANCL

Column: 41598_2019_54116_MOESM1_ESM.docx-5-Gene
Caption: samples, respectively. All the somatic mutations in HR-associated genes are listed in Supplementary Table **S2**  Supplementary information
Genes (6): FANCL, NBN, PALB2, RAD50, RAD51B, RAD54L

Column: 41598_2019_Article_54116.nxml--Gene
Caption: repair (MMR) genes (MLH1, MSH2, MSH6, and PMS2) in 207 ovarian cancer cases (Table **3**)  Germline and somatic mutations of MMR genesECMSH6CCCMLH1MSH2PMS2
Genes (8): ATM, BRCA1, BRCA2, BRIP1, CHEK1, EMSY, RAD51D, RAD54L

Column: 41598_2019_Article_54116.nxml--Histological_subtype
Caption: repair (MMR) genes (MLH1, MSH2, MSH6, and PMS2) in 207 ovarian cancer cases (Table **3**)  Germline and somatic mutations of MMR genesECMSH6CCCMLH1MSH2PMS2
Genes (5): MLH1, MSH2, MSH6, PMS2, QPCT
